Paper: PMC8210635
Source: Rummagene, which extracts columns of genes from supplementary tables. Genes are given as human symbols even where the study used another organism, and not in the table's order.

Column: v1.xml-Table_1-S_cerevisiae_ortholog
Genes (11): ATG14, PIK3R4, ATG3, ATG7, ATG10, PIK3C3, WIPI1, ULK1, ATG12, ATG13, ATG5

Column: v1.xml-Table_1-Mammalian_ortholog
Genes (15): LAMP1, ATG3, VMP1, ATG7, ATG101, BECN1, ATG12, EI24, RB1CC1, PIK3R4, ATG13, ATG5, EPG5, RORC, PIK3C3
